Paper: PMC12629166
Gene lists read by software from the paper's tables and supplementary files (Rummagene). Names were converted to human gene symbols, whatever the organism studied; row order is not kept.

Column: FSB2-39-e71214-s001.pdf-2-Gene
Genes (5): ARHGEF2, EPHA7, MEMO1, PRC1, PTPN14
